Paper: PMC11077365
Gene lists read by software from the paper's tables and supplementary files (Rummagene). Names were converted to human gene symbols, whatever the organism studied; row order is not kept.

Column: ijbsv20p2422s1.pdf-5-Genes
Genes (7): SIN3A COL4A1 ACTA2 FN1 COL3A1 TGFB1 COL1A1
